Gene lists read by software from the paper's tables and supplementary files (Rummagene). Names were converted to human gene symbols, whatever the organism studied; row order is not kept.

Genes (10): IL10, IL13, IL15, IL17A, IL18, IL2, IL4, IL5, IL6, TNF
Column: v1.xml-Table_2-Unnamed_0; v1.xml-Table_3-Unnamed_0

Paper: PMC3242045
